Paper: PMC13710502
Source: Rummagene, which extracts columns of genes from supplementary tables. Genes are given as human symbols even where the study used another organism, and not in the table's order.

Column: v1.xml-Table_1-Epitope
Genes (7): CHRNA1 GAPDH TRPV1 ATP2A1 FAAH CNR1 SLC5A7
